Gene lists read by software from the paper's tables and supplementary files (Rummagene). Names were converted to human gene symbols, whatever the organism studied; row order is not kept.

Genes (8): C3 C4A C5 CFB CFD CFH CFI OCA2
Column: 417_2020_Article_4910.nxml--Unnamed_0
Caption: Table **2**  Correlation between imaging biomarkers and complement factorsP valueTotal proteinC3C3aC3b/i C3bBaC4C5CFBCFDCFHCFI

Paper: PMC7904720
